Source: Rummagene, which extracts columns of genes from supplementary tables. Genes are given as human symbols even where the study used another organism, and not in the table's order.

Genes (9): CDX2 CHGA HPRT1 LGR5 ACTA2 VIM MUC2 OLFM4 VIL1
Column: main.nxml--Human
Caption: Osaka, Japan. Quantitative polymerase chain reaction (qPCR) with the primers and probes presented in **Table 1**  PCR primer and probe sequencesGeneACTA2CDX2CHGAHPRTLGR5MUC2OLFM4VIL1VIM

Paper: PMC9471335
